Paper: PMC3524095
Gene lists read by software from the paper's tables and supplementary files (Rummagene). Names were converted to human gene symbols, whatever the organism studied; row order is not kept.

Column: pone.0051884.s007.docx-0-Variable
Caption: and MyoD2 (Figure 5D) was significantly correlated with gut fullness (statistics are summarized at **Table S1**)  Multivariate statistical analysis of body morphological and gene expression parameters in gilthead sea bream reared at either 17.5–18.5°C (LT) or 21–22°C (HT) until 101d post-hatching and then transferred to a common temperature of 21–22°C. Dependent variables were hepatosomatic index (HSI), mesenteric fat index (MFI), UNC45, heat shock protein 90-alpha (Hsp90α), MAFbx, sine oculis homeobox homolog (Six1), Insulin-like growth factor 1 (IGF1) and myoblast determination protein (MyoD2) expression. Temperature was used as a fixed factor, gut content and time were considered as co-variables with Bonferroni correction for the confidence intervals.(DOCX)  Click here for additional data file
Genes (5): AKR1B10 C11orf65 FBXO32 IGF1 UNC45B
